Gene lists read by software from the paper's tables and supplementary files (Rummagene). Names were converted to human gene symbols, whatever the organism studied; row order is not kept.

Genes (9): BCL6, CD274, CD4, CD8A, CR2, CXCL13, FOXP3, ICOS, MME
Column: v1.xml-TABLE_1-Antigen

Paper: PMC8189156
